Paper: PMC4359377
Gene lists read by software from the paper's tables and supplementary files (Rummagene). Names were converted to human gene symbols, whatever the organism studied; row order is not kept.

Column: elife03640.nxml--Gene_symbol
Caption: and low RTP and tested them using a dual reporter assay (Figure 1B and **Table 1**)  Additional experimental dual reporter readthrough data of stop codon context constructs used for the LINiter modelDOI: http://dx.doi.org/10.7554/eLife.03640.006ZNF-574LDHBPPP1R3FLDHB [TGAT]LDHB [TAA]LDHB [TAAT]LENG1VASNMDH1PRDM10FBXL20THG1LEDEM3EDN1UBQLN1IRAK3SLC3A1LEPRE1
Genes (14): MDH1, PPP1R3F, SLC3A1, LDHB, UBQLN1, EDN1, VASN, THG1L, FBXL20, P3H1, PRDM10, LENG1, EDEM3, IRAK3
